Paper: PMC11649617
Gene lists read by software from the paper's tables and supplementary files (Rummagene). Names were converted to human gene symbols, whatever the organism studied; row order is not kept.

Column: 18_2024_Article_5531.nxml-Table_2-Non-histone_target_s
Genes (5): RELA, YY1, STAT3, TP53, NDP
